Source: Rummagene, which extracts columns of genes from supplementary tables. Genes are given as human symbols even where the study used another organism, and not in the table's order.

Genes (5): LRP1B, AGPS, SNRPD1, ASH1L, EGFR
Column: 41598_2025_Article_5160.nxml-Table_1-XII-7

Paper: PMC12215797
